Paper: PMC5259721
Gene lists read by software from the paper's tables and supplementary files (Rummagene). Names were converted to human gene symbols, whatever the organism studied; row order is not kept.

Column: srep41188.nxml--Gene
Caption: Next, we looked amongst 15 genes involved in familial and 3**2**  Suggestive PD risk non-synonymous (p-value < 0.05) within genes harbored in PD GWA intervalsTAP2MUC19FBXO34SLC26A9ZFYVE26RAD51BMMRN1FAM190AATRNCPXM1ZNF554SCAMP4NUPL2SIPA1L2
Genes (14): ATRN, CCSER1, CPXM1, FBXO34, MMRN1, MUC19, NUP42, RAD51B, SCAMP4, SIPA1L2, SLC26A9, TAP2, ZFYVE26, ZNF554
